Paper: PMC13746493
Source: Rummagene, which extracts columns of genes from supplementary tables. Genes are given as human symbols even where the study used another organism, and not in the table's order.

Column: 12864_2026_13124_MOESM1_ESM.xlsx-Table_S9-Unnamed_5
Genes (406): ACSL3, NDUFAF5, IFIH1, C1orf162, COL6A5, ZCCHC3, MFAP4, ATG2A, CXXC4, SAMD9L, GLI1, RPS27A, RFPL4A, RSPH14, ATL2, MRAP2, CAMKK2, DLD, ADGRL2, KPLCE, CLEC18A, XIAP, COL17A1, LOC124900986, PRKCH, FBN1, TNS2, HSD17B8, HSD17B12, LYPD1, MS4A8, GIN1, PRSS48, TRIM8, S100G, TRIM21, SLF1, DNMT3B, ADGRB2, AMBP, DGKD, ATM, ZNF383, LIN28B, ADGRE5, PDCD6IP, CHDH, CEP164, ACSF2, PLXNB1, ZBED5, MUC19, PTPRA, ADGRG6, GOPC, RANBP6, BCAM, RNF6, DGKG, RBM4B, BMPER, SLC5A12, LRRC40, TTC6, TMTC2, SLC6A13, ZNF544, ERN1, ZNF665, TET1, ATL1, RNF146, GPR55, CYP4F11, FLVCR1, COL27A1, FIBCD1, OR52K2, TIGD2, PLAC8, SLAMF1, ETFDH, NLRP8, FLVCR2, ADGRB3, FTO, RTL1, SLC2A9, IL17A, PPP1R3A, ITLN1, WSCD1, HAO1, RIPK1, TEX10, FUT9, CKMT2, PRCP, TRPM3, SENP1, MYH6, CR2, NECTIN2, AURKA, CALM1, REELD1, SMC3, UBR1, ZSCAN29, PAFAH2, CNBP, NOTCH2, LAMB4, CDC7, RNF213, SEC14L3, DNAH17, WNT2, ALG13, ACAN, TRAF7, BRINP1, RRBP1, MGST1, CTSK, NEB, RANBP10, MFNG, PLXNC1, MBOAT7, ATRNL1, DCXR, MED19, CNTNAP5, PRDM8, SLC25A6, NAGA, RAD52, AADAC, HELZ2, LYST, ARHGEF40, LATS2, MAMDC2, CYP2U1, MRPL41, CWH43, LOC124904094, KAT7, RBM6, TRRAP, FUT3, WNK3, NCOA2, ZBED6, MED25, GTF2IRD2, SVEP1, UNC93A, TAB1, COG3, CYP1A1, MUC4, CDKN1A, MRC1, AMOTL1, DHX38, FUT6, COL7A1, LRP1B, ALDH18A1, ELAPOR1, ERBB2, CD276, GSTM3, PLA2G4A, TTN, DRD2, ADPGK, CHST9, CEACAM4, TSPOAP1, NEUROG3, APOD, MBL2, PPARA, PCBP3, HS3ST4, POMT1, NPTX2, RXRA, ZCCHC8, MUC22, RIMS1, ADGRL3, COL5A3, TMEM51, MAP3K4, RIPK4, CCN2, ODC1, COL3A1, LPGAT1, ANKUB1, CFL1, MEGF8, EEF1AKMT4, LOC124905153, PPFIBP1, SRCAP, ZCCHC12, NYNRIN, WDR59, COL6A3, PDIA4, OR6K2, KCTD7, MINPP1, MIPEP, WNT7A, FSCB, L3MBTL1, C5orf63, SPINDOC, DPYSL5, FOXD4L1, TBX2, NMRAL1, SCML2, PKM, BMP8B, GSTT2, KDM6A, KIRREL2, TOMM34, PLRG1, FUT8, F5, SPECC1L, HMGXB3, FANK1, CILP, NRCAM, PROC, PAPSS2, THAP9, MACF1, MMD2, DIPK1B, LOC107985567, LYG2, FAM186A, MOXD1, LAMB1, USPL1, HMCN2, SULT1C2, CLEC4E, ACVR1, KLHL18, VILL, ZKSCAN3, ACTG1, PEG3, STK38, ULK3, MYRIP, ARHGEF28, CTRC, MSRA, SLC22A5, LRP2, SPATA31H1, ACIN1, PPP6R3, NOTCH1, METTL4, SPPL2B, SLC22A16, ZNF426, OLA1, ADGRL1, NPHS2, SLCO4A1, B4GALT4, ERBB3, SCAND3, MSANTD3-TMEFF1, LRP10, BEND3, MEP1B, SLTM, ATL3, IL12RB1, GNA13, ZNFX1, TMEM53, METTL27, FER1L6, CDC42, ADNP2, AFM, PCLO, HSPA8, LOC124902053, PNMA6E, EPHB2, DCBLD1, SENP5, CHRM4, PCDH15, LMNA, PROZ, PROX1, IGFN1, SBK3, QRICH2, EIF4G2, SLC7A9, COQ3, LSAMP, SRP54, APEX1, NAT2, PMVK, ABCD2, MATN2, GPR152, MARCHF8, PKDREJ, ADGRA3, GARIN2, MSANTD3, PRPF40A, RAPGEF6, LOC124903496, UBE2O, COLEC11, TBK1, MAGEC3, GPATCH2, ZNF532, PIEZO1, NCAM2, BIRC2, JUN, ENOSF1, MGST2, LOC124901163, CELSR2, HLA-DOA, MR1, CDIPT, EPHX2, DLG1, GAL3ST1, DIDO1, RAPGEF1, DHRS13, ABCC4, SAMD3, CRIM1, CACFD1, ADAM22, ZMYM1, MARK3, SUPT5H, HMCN1, MEP1A, USP9Y, ITGA6, LRRIQ4, SORL1, ORC5, LNX2, VCAN, HARBI1, CES5A, RPS2, GPRC5C, RYR3, VGLL4, KRTAP12-2, AGRN, DMXL1, OR11H2, HIVEP2, TNFSF8, KCNA2, PLD4, DUSP12, MAP3K6, ESYT1, CYP4F2, THAP5, PARP12, TRPM6, LOC124900646, ZBED1, SNAI1, ZNF91, ERN2, CIAO3, UNG, ELAC1, CD59

Column: 12864_2026_13124_MOESM1_ESM.xlsx-Table_S14-Unnamed_1
Genes (25): CCNA2, CALM1, EEF1A1, FBXL12, GNAT3, DDX5, CTNNB1, KRIT1, CCNE1, ALYREF, TUBA1B, SLC25A4, CYCS, VDAC1, TMED10, RRM2B, ZAR1L, DDX39B, CCNB2, P4HB, CDC6, CLDN1, SPSB1, GLUL, ERH

Column: 12864_2026_13124_MOESM1_ESM.xlsx-Table_S15-Table_S15_NER_genes_expression_in_A_aspersa_embryos_or_adult_organs
Genes (15): RPA2, POLE3, CDK7, CCNH, DDB1, MNAT1, ERCC1, POLD3, CUL4B, XPA, PCNA, LIG1, RBX1, RFC1, XPC
